Paper: PMC10350147
Source: Rummagene, which extracts columns of genes from supplementary tables. Genes are given as human symbols even where the study used another organism, and not in the table's order.

Column: media-1.xlsx-Supplementary_Table_14-Unnamed_3; media-1.xlsx-Supplementary_Table_14-Unnamed_4
Caption: UKBB using SHAPEIT525 (Methods) following an investigation into the performance of current phasing software (**Supplementary Table 4**)
Genes (22): MTMR11 TMPRSS4 USP45 GJB2 USH2A GRIP2 MICA CHEK2 ZNF211 EPSTI1 ZNF440 CACNA1C IFI44L PHYH MUTYH SLC67A2 MOCS1 TUBA3E SEPTIN10 FAAH FHAD1 FLG

Column: media-1.xlsx-Supplementary_Table_15-Unnamed_4; media-1.xlsx-Supplementary_Table_15-Unnamed_5
Caption: UKBB using SHAPEIT525 (Methods) following an investigation into the performance of current phasing software (**Supplementary Table 4**)
Genes (36): MYOC DAXX POT1 CDKN2A KCNB2 FOXE3 IFT140 SIX5 FBXO22 COL4A4 UCP2 BRCA2 CASP7 GATAD2A GLYATL1 H2BC6 SMIM8 MIP EGFL8 CALML6 PALB2 CHEK2 ZNF230 INAVA REEP4 PRR36 TSHR HLA-G CFAP45 GBP6 PALS1 FLG PWWP3A KCNK7 SLK MICA

Column: media-1.xlsx-Supplementary_Table_16-Unnamed_1; media-1.xlsx-Supplementary_table_20-Supplementary_Table_20_Overview_of_variants_co-occurring_in_significant_FDR_5_Cox-proportional_hazards_gene-trait_combinations; media-1.xlsx-Supplementary_table_20-Unnamed_1
Caption: UKBB using SHAPEIT525 (Methods) following an investigation into the performance of current phasing software (**Supplementary Table 4**)
Genes (17): MYH6 USH2A GJB2 AUNIP ANGPTL7 FAM111B FLG ATP2C2 PYGL GRIA1 PSMB11 AMY2B MYO1A MUTYH ABCC6 USP45 CELSR1

Column: media-1.xlsx-Supplementary_table_17-Unnamed_1
Caption: UKBB using SHAPEIT525 (Methods) following an investigation into the performance of current phasing software (**Supplementary Table 4**)
Genes (253): PYGM DENND2C ABCA4 STAB2 FPGT-TNNI3K CIMIP2B MGAM ZNF474 NOTCH4 CARD6 ATP4A CHAT MYH6 SLC25A47 PKHD1L1 USP45 MTMR11 ATP6V0A4 ATP13A5 CLDN3 MMP10 CYP2A7 DBH AGL RP1L1 CYP3A43 POLQ DNAH7 LRP3 MYO15A PTPN13 RABL2A EPSTI1 CIROZ TSC2 SLC3A1 CAPN9 MYO7A CROT OR10V1 ATP2A3 DPYD ANGPTL7 MYH4 ASB15 GALNT8 MC1R FAM111B LGALS8 UGGT2 PHKB GRAMD2A COL5A1 CCDC198 ACACB SLC26A11 TRAP1 ANKLE1 MYH1 RNF32 ABCC2 CAPN13 CFTR DHODH IFNK KCNJ14 ABCB6 TENM3 WFS1 MYO1H SERPINA12 ABCD4 COL23A1 LRP1 DHTKD1 NPHP3 RYR3 CEL UBE2W SDCBP2 CD33 ALKBH8 SACS IFNA17 ITGB5 POLG COL24A1 TMEM102 FLG SVEP1 GMPR2 ZNF101 MYCT1 DNAH2 TMEM82 ALDH16A1 ABCC6 TCIRG1 MYH7B MYH15 GRIA1 AMY2B SULT1C3 FLNB LRP2 CYP4F3 SERPINA10 MMEL1 GJB2 ADAM33 SVOPL EXTL1 FARP2 HMCN1 PCDHB3 IFIH1 GARIN2 GBP5 MYH3 DNAH8 HADH NUDT17 TTC28 GJB4 FASTKD1 CELSR1 CACNA1H MMP28 ACADL MYH13 ABCB5 PKP4 MMP1 FIGNL1 TTC24 HK3 SCN4A GLDC ME1 MAN2B2 UNC13C LTK KRT16 ATP7B OR4D6 ACSM2A PCDHB7 EXOSC8 DISP3 SYNJ2 SLC12A1 FAT2 HKDC1 COL6A5 UPP2 LRP5 ABCC12 PKHD1 MICA AUNIP ZNF492 PRPH KLHL35 RYR1 AIPL1 ETFB GBA1 SCN10A IGSF10 COL16A1 MICAL2 ALDH1L1 ZNF429 HAL PLA2G4C CAPN2 BCO2 MYH7 ABCA7 SULT1C4 EPPK1 PDE11A ATP2C2 KRT83 EPX ACTL7A MYH8 DNAH3 ABCA13 PAPLN TTN KCNH6 NMBR STEAP2 HELB AGMO USH2A SI CNGB1 THBS4 MUTYH SUOX ABCA3 UNC93A CORIN MYO1A OTOF MYO1E PNPLA7 GFY OBSCN PRKN SCN9A COL11A1 ATP1A4 MYO18A GRIP2 FAM81B PYGL GPR152 AMPD1 MPO TNNI3K ASAH2 SYTL3 FBN3 CD48 FBN2 SEC14L3 MYO7B DCDC2B CFAP96 TNFRSF13B TLCD2 OR51G1 GOLGA6C MTMR9 D2HGDH CR2 OTOG FBP2 C1QTNF8 SLC5A2 SPG7 ITSN2 MYO18B PSMB11 ABHD16B SLCO1B3-SLCO1B7 ABCC3 SLC11A1 NOTCH3 MROH2B

Column: media-1.xlsx-Supplementary_table_18-Unnamed_1
Caption: UKBB using SHAPEIT525 (Methods) following an investigation into the performance of current phasing software (**Supplementary Table 4**)
Genes (51): AMPD1 MYO7B GLDC PYGL OTOF WFS1 ABCA13 ABCB5 MYH4 DPYD EPX GJB4 MYH8 POLG DHODH CFTR ABCB6 SCN4A MYH6 COL6A5 PAPLN TTN SACS DNAH8 ABCA4 MYO15A DNAH3 RYR1 PKHD1L1 ASB15 FBN2 SCN9A DNAH2 HMCN1 MYH13 HK3 FARP2 NOTCH3 PNPLA7 MYH1 FLG MYH7B OBSCN MYH7 LRP1 RYR3 PDE11A KLHL35 SCN10A TTC28 ATP2C2
